Paper: PMC13749075
Gene lists read by software from the paper's tables and supplementary files (Rummagene). Names were converted to human gene symbols, whatever the organism studied; row order is not kept.

Column: v1.xml-TABLE_2-Receptor
Genes (10): CCR6, CCR7, CCR5, CCR9, CCR4, CXCR3, CCR10, CXCR6, CCR2, CCR8

Column: v1.xml-TABLE_2-Ligand
Genes (14): CCL25, CCL5, CCL21, CCL19, CCL2, CXCL10, CXCL16, CCL28, CCL20, CCL22, CCL27, CCL17, CXCL9, CCL1
